Source: Rummagene, which extracts columns of genes from supplementary tables. Genes are given as human symbols even where the study used another organism, and not in the table's order.

Genes (7): EGFR, ERBB2, ERBB3, FGFR3, KRAS, MET, PIK3CA
Column: 428_2024_3794_MOESM1_ESM.docx-0-PATHOLOGIST_1

Paper: PMC11876257
